Paper: PMC12785096
Source: Rummagene, which extracts columns of genes from supplementary tables. Genes are given as human symbols even where the study used another organism, and not in the table's order.

Column: cells-15-00004.nxml-Table_1-Gene_Name
Genes (23): EPOR, ALK, FLT1, NTRK1, FGFR3, NTRK2, PDGFRA, IGF1R, FLT4, FGFR2, KIT, RET, FGFR1, FGFR4, NGFR, EGFR, PDGFRB, MET, AXL, ERBB2, NTRK3, ERBB4, KDR
